Paper: PMC10310335
Gene lists read by software from the paper's tables and supplementary files (Rummagene). Names were converted to human gene symbols, whatever the organism studied; row order is not kept.

Column: can-17-1556.nxml--Drug_name
Caption: could induce more rapid and profound responses with immune checkpoint inhibitors (ICIs). In the **table**  Clinical trials evaluating MDSCs-targeting plus immunotherapySTAT 3RAR/RXRTLR3TLR7TLR9GM-CSFCSF-1RVEGFEGFRVEGFRIL-1BIL-8CXCR1/2CCR2/CCR5CCR5PI3KCOXCOX-2PDESNRF2HDACMEKAKTBTKMET/VEGFR1/VEGFR/ROS1/RET/AXL/NTRK/KITLiver-X-receptorIDOCD73CD73/A2ARPD-1CTLA-4
Genes (16): IDO1, KDR, AKT1, TLR7, PTGS2, BTK, TLR9, CCR5, NT5E, VEGFA, EGFR, TLR3, HDAC9, MAP2K7, CTLA4, CSF1R

Column: can-17-1556.pdf-0-Unnamed_0
Genes (7): VEGFA, TLR9, TLR7, KDR, TLR3, EGFR, CSF1R

Column: can-17-1556.pdf-3-Unnamed_1
Genes (6): IDO1, AKT1, BTK, CTLA4, MAP2K7, NT5E
